Paper: PMC5159920 (part 1 of 2)
Gene lists read by software from the paper's tables and supplementary files (Rummagene). Names were converted to human gene symbols, whatever the organism studied; row order is not kept.

Column: srep39178-s5.xls-Sheet1-Gene_Name
Caption: Supplementary File 4
Genes (7): TIMP1, MMP1, PTGS2, FOSL1, RGS2, ERRFI1, RGP1

Column: srep39178-s2.xls-Sheet6_Decreasing-ENSEMBL_ID
Caption: Supplementary File 1
Genes (2203): ANKS1A, EFNA1, AASS, SPACA4, GSTA4, SQSTM1, PARP14, SLC39A10, SLC16A2, VCPIP1, ZNF699, NIPSNAP1, CCDC78, MYO6, ACAD10, RMND5A, ANKRD1, ZNF214, CFAP210, ABITRAM, RHOBTB1, TEX2, SDF2, ATXN7L1, PROM2, THRA, ABCA2, NUDT12, TTC23L, EFCAB6, ENPP5, FCSK, IFT172, MAP1LC3A, PNPLA4, ZNF382, RRM2B, NEO1, ZC3H6, ZNF326, THNSL2, KIFAP3, TDRP, DPEP1, MVB12B, CFAP54, SNN, ARL3, VPS13D, ACAP3, OTUD7B, NDUFS2, TMTC4, ERLIN2, NFKBIA, ANKRD55, SIDT2, MBTD1, UVSSA, CTDSP2, ANKRD2, ZFP1, VPS50, IRX3, KAT8, PBXIP1, PLEKHB1, CCDC28A, OGFRL1, STAP2, HDAC6, HMBOX1, HEXIM1, THAP6, PAX2, DGAT2, LMBR1L, WDR93, NPAS2, IFT54, PDPR, ADPRS, CETN2, LIAT1, SDSL, IFT38, WBP2, MGAT4A, RANBP3L, SMIM1, EPB41L4A, PSME3IP1, MTMR10, GNPDA1, LRRC75B, ANKRD54, TSPYL5, ALPK1, CD2BP2, TMEM219, C1R, MTUS1, PHF20L1, PARP8, KASH5, POU2AF1, ARID4B, LRRK2, NEK4, ATF3, CREBBP, C1RL, KDM3B, HOXA6, AK8, SPATA6, CCNI, CALCOCO2, PTPN13, ALOX15B, RIN2, MBNL2, KCNJ16, CGRRF1, CES2, MGST3, SYNJ1, PPP1R9A, FAM13A, CRYZ, QSOX1, FUZ, NUMB, FRAS1, SEL1L, OSBPL7, VPS16, ARHGEF37, TCF25, SCP2, COQ8B, ZNF362, PCMTD1, FLRT2, DPYD, PLIN2, WLS, DHX16, KATNIP, QTMAN, UPK3B, MNS1, CHRNB4, JARID2, MORN4, ABAT, CLN3, AHCYL2, HSD17B14, GJB2, SCMH1, SPINK2, ZNF331, ZNF770, RWDD3, SPAG4, IRF9, RGL1, AREL1, CUL7, EIF3F, FAM149A, FBXW9, OXR1, PCIF1, GHDC, TCP11L1, CXXC1, OSBPL1A, CYP2U1, RETREG1, EVL, ARHGEF12, HIVEP2, VPS13B, DNAJC12, GFOD2, RIGI, HSPB8, IQCK, TNK2, LRRC19, AGBL2, FXR1, CNTROB, SPR, SLC25A20, WWC2, ISCA2, ATG4C, TMEM52B, MKRN1, MYO9A, PDGFC, ERO1B, POLI, A4GALT, NEK7, SYNE2, KIF3B, ADAMTS1, PLXNB2, IFI44, SUMF2, HPS4, CCDC32, BKGD, CELSR1, ARID2, TNS1, TAX1BP1, SESN1, IKZF4, NREP, DRC1, CPE, ASAP3, YDJC, BLTP3B, ATP6V1F, STAG2, DRC3, TXNIP, CEP250, TMEM237, ADA, FBXO25, AGL, GRINA, ACAT1, SUN2, ALDH6A1, OXSM, DGCR2, TOM1L1, DNAAF9, ABHD12, ARHGAP8, KDM6A, SPTLC3, ZFYVE26, SLC25A21, PICALM, ADAM22, IGSF5, ACSF2, SLC35F6, GABRA3, ERBB2, MARF1, PCGF2, CDKL2, AGA, ACOX1, CASD1, HHAT, CFAP298, FNIP2, PRR15L, RWDD2A, IL1R1, CCL2, FBP1, MAN2A2, AGBL5, RFX7, DCST2, ARID4A, CXorf38, USP54, MAP3K1, KCNK5, OMA1, PCOLCE, MPP1, H6PD, PLEKHS1, DRAM2, KCTD17, WDR6, TOB2, BRAF, TMEM229B, SAMD9L, RNF212B, CA2, MAGED2, CENATAC, BMF, TMEM62, ABI2, LRRC49, ZNF292, OVGP1, CLIC4, UFC1, ZBTB47, IRF1, ZNF596, CFAP263, MAU2, MED24, TBC1D30, MAML1, USP19, ZNF471, WDR81, HMGCL, MPPED2, ITM2B, VCAN, PRAM1, CCPG1, NUDT8, ZNF2, UNC13B, POMT1, UBXN11, NPEPPS, LHFPL4, TNFRSF11A, ARL2, EPC1, HSD17B6, IKZF2, CHM, DNAL1, CISD1, MAN1C1, NAA60, PRKCSH, TM2D2, ZSWIM4, ALS2, FAM53A, ZNF619, NPDC1, CRY2, LRRC46, MUC20, APBB1, PAIP2B, GABARAP, MAPK15, APH1B, PHF20, TMEM59, RETREG3, PCM1, ZNF106, METTL22, PATJ, ZBTB11, CCDC157, CHN1, PARG, ZNF71, NCALD, MAP2K5, TSC22D3, AGTPBP1, JCHAIN, IFT46, CCDC28B, IFT80, HYAL3, RB1CC1, C1S, IVD, SLC1A7, BCAM, ULK4, RFX1, TBC1D14, RAB32, STK11IP, NFKB2, FMO5, FAIM, CFAP300, ACAD11, SHROOM4, BRWD3, NEK8, GPANK1, ALDOC, CUEDC2, ZMYND8, CCDC50, CRELD1, NSD3, NUPR1, HNRNPH2, KHK, CCSER1, PPP1R14A, SUSD6, TEF, RORC, ADSS1, CACNB1, WWC1, FAM227A, AKAP9, HACL1, ARHGAP18, SLC22A12, CCDC106, SLC16A12, RAB36, SAT1, RECQL5, CALML4, KIAA1191, FOXK1, PPCDC, NUMA1, SMTNL2, HOOK2, IDH2, CHURC1, C11orf52, CFAP69, CELSR2, TSGA10, CCDC14, PITX2, FAM171A2, ZNF599, CIBAR1, GDF11, ZC2HC1A, P4HTM, GGA2, FOXO4, PDE9A, CAMK1, TCEA2, IFI35, MAPKBP1, WBP1, COG7, SNX2, ADD3, NUDT18, GRHL2, SEMA6B, ZMYM3, CCDC136, SBF2, FAM184A, FBXL20, AGFG1, TAF9B, SH2B1, EDEM2, EZH1, MOK, PRELID2, KALRN, PHF14, ATP8A1, ALDH5A1, OTUB2, C19orf44, TMEM218, DRC8, BRD8, IRGQ, SLC41A3, EFCAB14, RPS6KA2, CYP20A1, FKRP, NDRG2, SULT1C4, TRIP12, FOXJ2, MSANTD4, ZNF582, RGS22, RBMX2, FAM149B1, NOVA1, DPPA3, PPM1D, SLC27A1, KIF3A, CHMP4B, ACSS1, SUGCT, TM9SF4, RECK, GCNT2, PODN, RNF185, DFFB, SKAP2, FKBP15, SORL1, GALM, SPTBN2, INO80B, AQP5, ZNF436, FAM227B, POU2AF2, IP6K1, RAB17, DAB2, SCG5, DENND2D, THAP10, ABHD12B, ANXA9, SIM1, BICD1, SUPT4H1, ADPRH, PAFAH2, PLTP, BICRAL, SEC14L3, STAT6, BAIAP2, OCIAD2, SEMA3E, MTERF1, OFD1, ATG4A, POU2AF3, C1orf210, NRP1, STAT3, DDO, ATF7IP, GOLPH3L, LRRC57, RP2, PI4KB, EVC, FKBP14, ACBD5, FAM117B, CHD3, ZNF821, LMBR1, EPM2A, WHAMM, F11R, GABBR1, IFI44L, GNE, CWF19L2, GNPTAB, AGPAT3, PBLD, VPS41, ACSS2, HP1BP3, RBM5, CYB561D2, CSTPP1, MAP1A, CLBA1, HIBADH, RNF19A, MAVS, TMPRSS11E, SAMTOR, BORCS7, KRABD3, MYO1D, BBOF1, ZMYM4, NFATC4, SLC44A4, ECI1, FAM168A, MYO1E, SPHK2, SH3YL1, SHOC2, DRC2, ZNF624, HERC2, TRMO, TKFC, EPCAM, CYLD, AMZ2, WDR47, SENP6, TECPR2, CPEB3, RALBP1, CNOT6L, DYNC2H1, CLHC1, INPP5K, HABP2, FUT8, MICU2, ZNF282, ZNF655, IFTAP, ENO3, TMEM115, ETFB, SHLD2, HEMK1, ZNF397, CATSPERG, PHKA1, ILRUN, CC2D1B, BCL2, TPPP, PAWR, VPS54, MOCOS, MED12, IFT52, IGBP1, XYLB, TMEM37, ANO9, HOXD8, HIP1R, GLT8D1, ZFAT, TCP11L2, TBC1D23, SNX32, DNAJC4, NOSIP, GSS, TRPC1, ARMC3, DGUOK, ZNF609, SPINT2, NEK10, VPS51, RNF20, RARS2, SIN3B, COA1, LCA5, PPP2R5A, TCTN1, NELFCD, PLEKHH1, OAZ2, NECAB3, USH1C, TCEANC, ZSCAN30, ZNF300, GNPAT, EIF4B, TMEM63A, DCAF12, KDM5A, SYTL4, ESPNL, SCNN1A, WASL, EXOC4, CTPS2, CDKL4, C3orf52, GLB1L, CCDC90B, UHRF2, KLHL22, RFX2, FUOM, TBC1D4, RTP4, SAYSD1, RUFY3, NDRG4, DSTYK, FBXO32, PFN2, SLMAP, CFAP91, CLCN2, SRC, NFKBIZ, CNNM2, WWP1, CFI, RNF128, BBS4, ARMCX5, SGPL1, CYP39A1, CCL20, SLC17A5, CDK5, ARHGEF28, GRAMD1C, ZNF629, SNX13, NPR2, APEH, TMEM150A, SMDT1, TCEANC2, RNF144A, TAF7, SCRN2, SARAF, TNFSF10, RIPPLY1, DNAI7, IFT56, ATOSA, RXYLT1, HMGN4, TTC38, CCNDBP1, ATP6V0D1, USP32, MAP4K5, SYAP1, IRF7, PARD3B, GKAP1, NF2, ABCD4, SSH2, CREBL2, RNF149, TEX26, SDF4, KAT6A, TSPAN33, ZNF572, TMEM144, ITPKC, BTRC, UBXN4, WDR45, DCAF11, ARMC9, MYLIP, CTTNBP2NL, WDCP, ITGA4, CHKA, RLBP1, SYTL2, EXD3, RPS6KB2, CAPN1, PARP15, ZNF606, CCDC30, ANKRD45, NEIL2, LYRM1, DYDC2, ABCA1, BMAL2, FXYD2, TCEAL1, TCTN2, SHPRH, DNAJC18, DNAJB13, AMBRA1, STYXL1, MB21D2, ZNF140, IFI30, MAGED1, ZMAT3, KAT2B, ZFP28, TRPM3, DDRGK1, ARHGEF25, CALCOCO1, ECH1, ATP6V0E1, UBR3, ZNF791, MED13, RRAGD, FNBP1L, PKP4, SLC25A26, GTF3C6, NUDT2, CFAP20DC, ZNF518B, GRIPAP1, ZNF234, DNAJB2, CHP1, OTUD1, PGRMC2, STX19, ZCWPW2, RASGEF1B, ABTB1, FGFR3, PHKB, RFX3, CITED2, NFATC1, ABHD14B, ZNF526, KLHL7, PINK1, ZFYVE16, DXO, TBC1D17, FAM32A, VAC14, FBXO15, MIGA2, LRRC41, HDAC11, LMLN, FBXO30, C3, MTURN, CAPS, GLIS3, USF1, NR1D2, PLEKHB2, JMJD1C, NOL4L, ZNF445, KDM5B, TESK2, BLTP1, UBA7, ABLIM1, LARGE1, AGO1, MYO1B, AGAP2, CLMN, ZNF512B, UVRAG, TEAD2, IFT27, MOCS1, SMPD1, ZFP14, R3HCC1L, YTHDC1, ARNT2, STXBP6, TSKS, DENND5A, OLFML2B, TAP1, IRX5, LIMK2, SNX33, BHLHE40, SDR42E1, UBN1, ACAA1, FPGT, CLIC2, BAP1, TNRC6C, CLN6, WDR35, ACOX3, DYNLRB2, PEX11B, CDC26, GCC1, ARG2, MEAK7, ABHD4, SDCCAG8, SLC67A2, ARHGEF17, TYRO3, SYNGAP1, TARS3, NUDT13, CCSER2, HTR7, GAS2L2, LRRC34, CEP164, ODAD3, EVI5, CCDC107, PIGH, PLEKHM3, CFAP52, ANKMY2, ERICH1, PER1, FBXW5, TEN1, CCDC181, MAML2, VWA3A, PPIC, HIF1AN, FKBP1B, TUT4, CHPF2, PDK3, APOBEC1, PUM1, SPATA17, MYORG, NRDE2, CHN2, SSU72, STARD3, TMT1A, WDR26, FSD1, TTC23, CDK10, LRBA, FBXO8, PRODH, ROPN1L, ZNF3, EPHX2, KLHL24, GDPD1, C4orf36, SKIC3, NKAPD1, SERPINB9, HSPB1, FRY, PODXL, HECTD4, AP1G2, EXOC1, WWTR1, BATF2, ZNF41, EFNA4, SCARB2, TMEM210, PARVA, BTBD8, SLC66A2, CTSF, ZNF618, ZBTB49, ZPLD1, DENND2B, GIGYF2, OSCP1, DNAL4, EIF2AK3, KAT6B, TGFBR3, FAM161A, SHC4, PLD3, PLEKHH2, ATP8B1, FES, TMEM216, EVC2, PSEN2, TIGD6, RNF32, ZC2HC1C, RAB19, SURF1, NPHP1, TMEM141, HSDL1, EED, TRIM46, SH2D3A, NIPBL, AP2M1, RIBC1, MEX3B, ATRN, DAO, PRSS8, CCDC198, YIPF2, FBP2, ARFGEF1, DYNC2LI1, TEKT1, SYT7, PRDM16, RNF39, SLC68A1, SCARA3, GDF3, CFAP36, SLC39A9, KMT2E, APOBR, NDFIP1, CLEC7A, DNAAF4, ST6GALNAC2, ROM1, RAB11FIP3, FNDC3B, CFAP70, NOP53, CDS1, PLCXD3, TMEM145, FBLN5, PALS1, PHLDB3, TSC22D1, VMO1, OS9, MAK, ITM2C, LENG1, CRNKL1, NCSTN, CCDC159, PSEN1, NCK1, GNA14, DCTN3, TMEM38A, MLF1, DENND6B, ZNF638, ZNF18, PTPRJ, CHMP1A, CACNB3, OAT, PSTPIP2, GOLIM4, KANSL3, ERAL1, SELENOP, HSPA1L, PEPD, ZNF514, RPGR, JAM3, OPHN1, CASTOR1, PAK6, C19orf12, DDR1, MCFD2, MARCKSL1, RNF111, ZNF524, TRIP11, SMIM14, KIAA0319L, DIS3L2, PTOV1, MAPRE3, LRIG2, PRDM2, MKS1, MAST3, EXOC7, TMEM60, ZNF383, ZBTB17, MIPOL1, NCKAP5L, IRF3, ELF3, PCSK5, TSPAN5, MRPL10, ZNF134, IFT22, DCAF5, COL11A2, TP53I3, BBS2, DCDC2, AFAP1L1, CYSTM1, NGLY1, SETD2, VPS28, SP140, ZNF785, ORAI3, EFCAB7, LPIN2, SPA17, FOXJ1, PLXNB1, SEMA4G, ZNF184, ARMH1, CCDC15, TRPM6, RILPL2, AKIRIN2, UBE2H, MYH14, CMBL, GRB7, CP, CLYBL, CFAP276, VSIG10L, SPESP1, KIAA0825, HOGA1, UGT2A1, ALDH1A1, WASHC5, DHX40, PHF21A, CD276, CCDC160, DENND1C, PCBD1, LAMP1, LYPLAL1, UNKL, MSRB3, UBE2E3, ZFYVE1, ARHGAP24, TP53INP1, HDDC3, CFAP206, ZKSCAN5, NUB1, IP6K2, ITGB5, CMTM8, KLF11, PROCA1, ZNF189, TEAD3, PSMD4, ZFYVE28, PIP4K2C, SMO, ULK2, RBKS, YIPF1, NENF, GOLGB1, EFCAB5, HDAC5, LARS2, NMI, ZRANB1, ZSCAN31, COQ8A, VPS9D1, SMIM8, ADD1, MEIS3, TMEM68, RBCK1, ZHX1, GOLM2, DENND6A, MNMIP1, FAXDC2, CEP95, CCDC148, RSBN1L, SERPINF2, TCTA, MAT2B, CRYAB, TTC34, PSKH1, TTLL5, PAN3, PRR13, TADA3, USP21, KIAA1755, KANSL1, SYT11, TCP11, AGR2, LY6E, ABHD16A, AGPAT1, FAN1, BAX, HMG20A, FBXL18, NBR1, PITPNM1, VPS8, TRMT10A, IGSF3, AKTIP, RBPMS, PXK, MAGEF1, GPKOW, ZBTB41, RAB11FIP2, NFIX, MDH1B, PATZ1, HKDC1, KIF27, MFAP3L, CPEB4, DOK2, TSLIG2, DZANK1, CEMIP2, PHTF1, YPEL5, SEMA4D, EML1, DPP7, CLK1, LAMP2, PPP1R15A, ZER1, SPACA9, TBC1D22A, CREBRF, FRRS1, NNT, GSTZ1, CA13, CARD19, SYNE1, GLG1, TMEM8B, CDK19, TOM1, ARHGEF38, SELENBP1, ADAM9, ASXL1, TMEM67, YIPF3, CLPX, BMPR2, FAM76A, CASKIN2, PLPP3, ZNF782, GDPD5, AP1M2, CAMLG, HDAC8, ATG10, METTL17, HYAL1, WDPCP, PHF1, METTL8, PEX11G, LHFPL2, CDH16, SLU7, TMEM254, MINDY1, LNX2, NLRX1, CLDN2, CHD2, ATRX, CIMIP2B, KIDINS220, MACF1, ARFGEF3, STRADA, CPAMD8, MAN2B1, PEX13, MMUT, PLEKHA1, CFAP68, ANGEL1, IL13RA1, CDC14B, HYI, ERBB4, TMEM101, NPHP4, FBF1, PPIP5K1, RCBTB2, TMEM168, RCOR3, HYKK, TMEM164, PDCD4, MAP3K12, TEX14, SFI1, ECM2, PEX6, ARGLU1, MTMR3, DHRS3, DYSF, FCHO2, MCOLN1, COL7A1, GSAP, DUSP26, AIG1, CEP162, PTPRS, C14orf93, SPG21, RCAN1, ATG9A, ZBTB4, ICA1, FGF1, EPHX3, TMUB2, TOM1L2, RHBDL2, MAP3K3, LDAH, CAMK2D, DRC9, TLE3, MVB12A, TAB3, ATN1, CIMIP6, SPINT1, DNASE2, WDR19, CCDC186, RAD51D, PCED1A, SUMO4, TMEM242, NHERF4, PACS1, ARHGEF10L, PNPO, CDIP1, STAU2, VNN1, TIFA, PIGR, CRIPT, UBE3B, SAMD11, SLC1A1, COXFA4L3, TSC22D4, SPATA6L, ZDHHC1, MAN2C1, PAIP2, CPT2, TK2, HNF1B, ASRGL1, DNAJB5, CTSW, SYNRG, GIT1, VWA2, UBE2L6, DLG2, MPPE1, PRPF6, CHD6, NMNAT1, DAB2IP, COL21A1, NCOA2, TTC12, POLL, FCGRT, VEZF1, CREB3L4, RERG, PPP1R3C, BCHE, POLR3GL, ENO2, CEP70, ACAA2, REV3L, SHF, C17orf75, TMEM106C, ELF1, NEK1, MKRN2OS, GUSB, COG5, TRIM32, TRMT1L, DYNC2I1, ENOSF1, RBM41, DNAAF1, ITPR1, LGALS2, ZNF329, IK, FBXL5, STK38, ITGA1, BPTF, MLLT3, NPHP3, FLYWCH2, NAGPA, YJU2B, RFX5, NEK11, DDX41, DOP1A, HMGN3, NDST2, PHTF2, CMTR1, DDAH2, ODAD1, GPBP1L1, LRGUK, SALL2, ABHD8, TMEM132A, ROMO1, FUCA1, SNX17, ZNF229, RPH3AL, WWP2, SLC46A3, GNG4, FAM131A, GTPBP2, SIAE, R3HDM2, MTMR14, GBF1, SEMA6C, RETREG2, BDH2, FHOD3, GATAD2B, RFXANK, DENND4A, LIMD1, TMC4, SMARCD3, GTF3C5, C22orf23, STRIP1, MED31, SIRT2, GADD45G, DPH7, DNAJB4, WDFY1, CARF, RBM45, PFDN5, BPGM, TMEM140, ERAP1, XRRA1, PPP2R3A, TBXAS1, ZNF639, SMAD9, LGALSL, VEZT, NSUN4, CAPN13, SLX4IP, ZNF211, FARP1, APPL2, CTSS, ZKSCAN1, ACAP1, LRRC28, PPM1M, USP3, CSPP1, WASHC4, BEX4, FAM110B, RNF181, PEX7, OSR2, CSAD, ANKS4B, CTNS, DEF8, PPP4R3B, VLDLR, MCF2L, TMEM63C, AKR1E2, GRHL3, GBA1, CFAP44, GM2A, EHF, WIPI1, RSPH3, KRABD2, PRKCI, RDH10, DHRS1, AP4M1, GPHN, TRIM41, TBCK, TTC21A, MOSPD1, CFAP418, UBXN6, AGRN, SPATA24, TMEM50A, NR2C1, RAB28, ZNF687, SSX2IP, ATG14, CBX8, ACOT6, ZNF467, SLC44A3, TMEM9B, USP20, ANKRD42, SH3RF1, ADAR, TMEM184A, SH3BP2, PARP12, MARK4, KMT2C, XRN1, NFE2L2, GOSR1, TLE4, NPRL2, SNX1, COG4, HFE, ILDR1, MBTPS1, B9D1, CCDC191, RAB11FIP4, SORD, RERE, TTC33, USP11, IFT81, CYP27A1, CABCOCO1, TMEM79, NAGA, PLEKHA5, PKD2, TRIM26, MYL6B, HSBP1L1, ENOX2, MBD5, JMY, PKN2, ACVR1B, ERBB3, RBM48, CD82, SDR16C5, RALGAPA2, ANK3, UBE4B, TMEM59L, HNF4G, KIAA1614, DORIP1, PNMA2, MLXIP, PPP1R21, TRIM21, DYRK1B, CILP2, AP4E1, TP53BP1, ZNF513, LIPA, FCHSD1, GRK3, SNX27, ARF5, C7orf57, ZBTB5, SDC3, DLEC1, TMEM106A, HCN4, TSPAN3, RAB11B, MEF2B, UBL7, PTPN6, MORN1, ZMYM2, HLA-DMA, IRF2, PELI3, ACBD4, HOXD3, TACC1, CYP4V2, ARMC12, RSBN1, TWSG1, BAZ2B, FBXO3, SLC26A11, DCTN2, PEG10, HBP1, DIXDC1, ITIH2, ABL1, ISG15, CLCN6, LGALS9, ARL6, ESYT3, CCL7, PLA2G6, USP47, ZBTB25, SLC38A9, ZBTB44, FAM234B, DQX1, TMEM94, PTPRD, NEDD4L, LRRC73, SLC25A36, FBXL2, PLAG1, PRRG1, ZNF32, AFF4, SPATA13, CADM1, MAB21L3, HABP4, ACACB, BCAS3, ZNF446, EDEM3, ATP1A1, INTS7, TMBIM6, APLP1, SENP7, COL27A1, ZNF646, RARG, FUCA2, SIK2, MOB3B, NR1H2, PHLDB1, PTPN14, NCOA3, ZC3HAV1, ZMYND10, AGO4, MED13L, TPRA1, SLC38A6, EPOR, MTM1, ZNF853, DPY19L4, TRAFD1, KSR1, EBPL, PTS, TRAPPC1, ABTB2, IFIT2, KCTD6, FRS2, IL22RA1, DNMT3B, UNC5CL, POFUT1, KDM3A, LRP1, MED23, CLXN, PSD, LY96, METTL24, APOL6, SMARCA2, CHMP2A, PTGR1, PARP9, SPIRE2, NME7, TXNDC16, STX5, SLC35E4, EFHC1, FSIP1, FBXW8, PBX2, DZIP1, USP51, KMT5B, BST2, PAPSS2, KDM4C, CRIM1, ZNF432, GABARAPL1, TCN2, TOP2B, WDR7, IFT140, UROD, FILIP1L, RPGRIP1L, ATG13, VPS37D, KLC3, STAC3, BTD, FAM131B, ZNFX1, SLC8B1, TBC1D7, EDA, TRPC4AP, FBXL4, DRC10, GAB1, RMND1, ANKS6, MAP1LC3B, ATG16L2, UBR1, MAP4K1, FBLN7, MSLN, KRCC1, FAM8A1, GANC, RAF1, KANSL1L, GYG1, WDR13, VPS35L, ELMOD3, MAP4K3, DENND2A, RSPH9, NBEA, EBAG9, IFT122, SSBP3, HS1BP3, PIGB, FARS2, KIFC2, MAPK8IP1, POGLUT3, IVNS1ABP, ITGB8, RHOV, HERC1, THNSL1, RHPN1, SLC49A4, AKAP13, ZNF260, VPS26A, SECISBP2L, DYRK3, ZFP30, RSPH14, PMM1, CEP350, CFAP96, TBC1D9B, RAB29, PRRG2, PALM3, FGD4, SUOX, IQSEC2, CREB3L1, TMEM234, PEX11A, PLD2, HIPK1, STX7, DZIP3, NECTIN2, DPCD, EVI5L, MARVELD2, RESF1, HELZ, STXBP3, SACK1E, MYO5C, MOV10, VWA8, ENO4, ATAD2B, ULK1, IFT88, ARHGAP42, MINDY4, ZNF287, NFE2L1, RNF13, PAQR8, FAM81A, KLC4, ORMDL3, ERICH2, NCOA7, ARNT, BAHD1, ZSWIM8, TRIM68, ZBTB40, SH3RF3, ADAM28, ZNF264, PGGHG, SLC39A4, INSYN1, ZFAND3, ERICH5, OSR1, ATP8B3, WDR73, ADGRF1, ALKBH6, CACFD1, C16orf46, NTN4, GSDMD, FMO4, NAT14, SCTR, CLTCL1, GLIS2, STARD10, OCLN, PQBP1, FAM193A, REC8, ATP7B, BBS7, DNAH11, ASB15, ARSD, PLIN3, WDTC1, AK9, CBX1, MYRF, CNKSR1, TMEM126A, TLCD4, EXD1, ZNF814, PRKAA1, MBP, NHLRC3, GPNMB, DEAF1, MED25, N4BP2L1, EXPH5, STK36, IFNLR1, TMEM222, MTHFR, BCAS1, EMX2, SPAG6, SUMF1, IDH3G, ZCRB1, CERKL, GMPR, AP5Z1, CASP7, DHX57, MELTF, GAA, TLK1, PICK1, STK33, EGF, IRF5, CFAP410, CGNL1, NIPAL3, VPS45, CFAP184, SMAD4, VRK3, THOC7, NPC2, GALT, SORBS2, COQ5, GTPBP1, IFFO1, IL17RB, SGCB, BICC1, DRC4, MYH10, ORAI2, NKAP, ADAMTS4, VSIG10, GPR108, PLEKHA7, PCNX1, EML6, DTX3L, ORC3, SESN2, LRRC56, LRSAM1, AHCYL1, GPR18, ARHGAP28, DECR1, FKBP7, TFEB, ZNF304, COX7A1, FNBP1, PSAP, CHPT1, NLGN2, TMEM86A, GPRC5C, IFT74, DNAAF19, SIL1, ASB7, ZNF268, MAP7D2, ESCO1, AAMDC, C6orf52, ATG2A, RNF215, INCA1, IGDCC3, TEC, LMAN2L, HNF4A, DTX3, VWA1, MEAF6, EEIG1, MOCS2, DEXI, ATP9A, SMYD4, ASB9, CBY1, UGT8, CCNG1, PKIG, USE1, FYCO1, PNRC1, TTC39C, ZNF177, CUX1, PACC1, CRTC2, PDZK1IP1, TAPBPL, FOLH1, CTR9, SLC44A2, WDFY2, DERA, MLH3, CGN, ATP6V1D, LRRIQ1, HPS3, ZNF182, GTF2IRD1, SRSF5, BSDC1, ANTXR1, PLEKHA4, YPEL2, PCMTD2, RIIAD1, ZNF768, NUP42, BLNK, SERPING1, ZRANB3, ZNF322, UBXN2B, ERBIN, RAB1B, VAT1, PRCP, GABARAPL2, ATL1, WDR91, KLHL28, BCL2L11, COQ4, CEP104, PNPLA7, SLC7A4, DHRS11, TEX9, PPP1R12B, KIF9, GTF2H5, MRNIP, ZZZ3, TSPAN13, BRD7, ERGIC3, ZNF592, RNF216, PARN, SIPA1L3, CARD6, ACCS, RHOU, ITSN2, MIB2, DNAI4, HCFC1R1, NIT1, RNF213, GPR160, SYBU, SFMBT2, CDC14A, HOXC4, RXRB, LSAMP, PAF1, CERK, ARHGEF11, TEP1, TMEM260, AFTPH, ARHGAP5, PARD6A, DHX58, SGPP2, MLXIPL, ADARB1, TULP3, USP35, NCOA4, GTF2H1, SUMO1, DBN1, NOTCH3, LOXL3, MICU1, QPCT, ZNF23, MORN5, ADGRL1, ARHGEF19, SPARCL1, CCDC92, ZNF395, UBXN1, CBX7, SENP8, CADM4, TRIM45, PDE4DIP, GALNT11, ABCA5, ZSCAN2, REPS2, OCRL, SGCE, HARS2, MANBA, BNC2, ADAMTS10, CARD9, HVCN1, MYCBPAP, PARP3, MAP7D3, CCNG2, ZUP1, ANKRD6, PNPLA6, RWDD2B, PKHD1, LRPAP1, TTC8, WFDC3, ICA1L, MXD4, KLHL14, GOLGA1, BBS9, PAPOLG, PPP4R4, YPEL3, ARL16, PNP, PEX2, TOGARAM1, GAMT, SWT1, PPT2, DLL4, TSNAXIP1, ZSCAN23, TMC5, GPLD1, KIAA0232, RHPN2, TMEM198, COBLL1, RIMBP2, TPRG1L, PLBD2, CRAT, PHC1, SCFD1, TNIP3, ASAH1, PIPOX, SOS2, LRIG3, TCTN3, TCHP, LYPD6B, DCDC1, RELB, PIK3C3, NSUN7, PRR7, DUSP18

Column: srep39178-s2.xls-Sheet7_Stripe-ENSEMBL_ID
Caption: Supplementary File 1
Genes (714): ZNF677, ACER3, INKA1, ODF2, DCP1B, IGSF11, FIZ1, ZNF774, ACSL4, METAP1D, STK16, COMMD5, TARS2, ENTPD5, RNF43, FLT3, B3GNT7, LDB1, OIP5, POMT2, PHACTR2, ATOH8, KIAA1217, SETD7, ANXA13, INTS6, HOXC6, FNIP1, KICS2, PRKAA2, LTBP4, PDCD6IP, SLC25A42, WDR48, NPRL3, ATP6V1A, ELMOD2, RNF44, GLO1, PLGRKT, KANK1, RAB5B, FAM216A, MECP2, CHEK2, SHOX2, CAMTA2, PCDHGC5, ZBTB14, CCDC57, ATP2C2, CABIN1, ARHGAP19, IER5L, ZBED8, GLMN, TET2, PRKCD, MOCS3, ATF5, UBN2, IDNK, DIP2C, FAM241B, ST3GAL3, PPFIBP2, SLC35F2, NFATC2, DNMT3A, PPP1CA, SMARCE1, PI4KA, NAPRT, RAB4A, EHMT2, WDFY3, BBS12, STK25, HDAC4, FUNDC1, CLCN5, ZNF790, ARB2A, RRAGC, MDFIC, CNPPD1, PEMT, RUBCN, PLXNB3, IDH1, ACTR3B, ETV6, GCA, HNRNPLL, TIGD5, HOXB3, SOS1, SKIL, CNNM4, FBXW11, TMEM267, NSMCE1, CPNE7, CORO6, NAA38, TAB2, CNNM3, DOCK11, GIGYF1, IDO2, HIRIP3, TEX264, PROSER3, GOLM1, FAM135A, NBEAL1, ZBTB22, GLCE, SLC5A9, CHAD, PHF3, CCDC150, TATDN3, LUC7L3, FNDC3A, C2CD5, MEIOB, CHRM4, NR5A2, C6orf89, ICOSLG, TCEA1, MSL3, LRRC36, SCNM1, KIF12, VIPAS39, CROCC, CD247, CLCN7, SSBP2, AHCY, D2HGDH, CUTA, CUL9, CYB561D1, CYFIP2, EAF2, PUS10, SIGIRR, OBI1, CRAMP1, RGL3, DLGAP4, PHKG2, STK39, ZNF428, MKKS, ASH1L, HSPA4L, PARPBP, GABRP, LMF1, OPN3, TMEM25, TIMP2, HELZ2, PRR14L, RFWD3, CCN2, APPBP2, MLH1, CARS1, KDM4A, BCL2L15, NIPSNAP3A, BICRA, TMCO6, THAP12, CD2AP, TPCN2, XPA, BUB1, HARBI1, IDS, MTFR1L, CEP97, ZFPL1, WNK4, NFXL1, PPP2R1B, CIITA, PDE7A, DNMBP, AVIL, GPS2, ARHGEF3, NPNT, GSN, MMP15, ABCA3, CA14, WDR54, VMA22, RELT, DENND1A, CLASP1, REST, ARMH3, HDAC10, MPC2, SLC22A23, NRBP1, ZSWIM7, INPP5B, PPCS, TMEM248, HOXA5, IZUMO4, LRRC75A, PRSS12, HSF2BP, CTTNBP2, HSPH1, ZNF175, FAM117A, OTUD5, AGPAT5, DAGLA, POFUT4, CCDC158, FAM78A, HECW2, RACGAP1, ZFYVE9, DCP2, TTLL11, PCTP, AQP11, TRAPPC6A, ANKFY1, THOC2, TMEM45B, TSHZ1, CIZ1, RIC8B, TSPYL2, SP1, OSBPL5, AP1G1, WDR90, CPLANE2, FBXW4, BAZ2A, C4orf33, BOK, MTRF1L, TRIM13, RNF170, SLC2A12, MPP7, CAPN3, B3GLCT, MID1IP1, STX3, SLC25A27, C2orf42, TMEM125, IKBKE, ZFP3, PTGES2, DDB2, ZNF438, INPPL1, GSE1, PEX26, PPP2R5C, FBXO21, HECA, SH3PXD2A, ATL3, ACADSB, SNAPC4, PIGV, MYB, PLS1, HOXA7, GGCX, MCEE, ATG12, C1orf56, PALD1, PEX3, LRRK1, FAM171B, ANKRD37, HELB, PROM1, CCDC171, BBX, SAC3D1, NUAK1, ARVCF, ZNF777, HPF1, STIL, TMEM117, CYREN, FAAH, ARAP1, RNF38, RASGRP1, RASA2, B3GALT6, DUSP23, DNAJC13, C2orf72, XKR8, KIF24, SP3, CLTRN, SIPA1L1, UBE2G1, PLEKHM2, RBM47, SCAPER, NSD1, MTMR4, HOXB8, HOXA2, PTGER2, RBL2, C1D, PM20D1, MGMT, CAMSAP3, MIER3, NUDT7, HOXA13, N4BP1, ISCU, ITPRID2, UBALD1, IQCE, ADORA2B, USP30, NAE1, DMTN, EP300, RHBDD2, DECR2, SLC27A3, DEDD, EML3, MYH7B, FIBCD1, JOSD1, ARMH4, KIF7, POT1, ZGPAT, MBD4, BRICD5, GATAD1, KHNYN, SLITRK4, TIGD4, TRAPPC14, ZHX2, BCOR, EPN3, KDM2B, ABCB8, UBE3D, GAK, SGSM2, DOCK8, PRPF40B, XRCC1, STAT1, BCL6, PEX16, SETDB1, EPB41L5, AP3B2, STMN1, DDAH1, ADAP2, CMC2, BTBD9, BTBD1, MAGT1, TTI1, SALL1, ADAM15, CEP295, MTA3, TUBB4A, LRP6, HOXA3, KAT5, KMT5C, GTF2E1, CYP1B1, RNF40, BRD10, PCCB, PER2, CCDC22, LONP2, SERTAD4, HMGB3, KLHL20, UPRT, RNF34, PAIP1, RGL2, PGAP3, ATAT1, AP3M2, TMCO4, IRF2BP1, ZBTB33, SLC23A1, ERLIN1, FAM171A1, MAGI3, HSD11B1L, LAMB2, MAP7, SRBD1, MXD1, BTN1A1, RDH14, RCOR1, PALM, ESRP1, SORT1, VPS36, SLC35A5, SLC35E2B, B4GALNT4, SRRM2, TBCEL, RAPH1, WNT9A, CSRP2, HAS3, PRPSAP2, SF3B1, CUL4B, DEPDC1, ETV1, GRHL1, DCUN1D1, MZF1, PHC3, FAM161B, GTF3C4, L1CAM, ANXA3, CLIC3, NCEH1, GTF3C1, PIGN, RIPK2, ATF6B, PLEKHG1, ARHGEF40, CDK13, NME6, TMX4, PPIL2, LRRC71, PRRC2B, SPG7, RABEP2, NEK2, DEPTOR, EPG5, ALMS1, INTU, WDR82, DLG5, IQSEC1, CASP9, PRKCE, IL17RC, SLC25A23, ETV5, HOXB7, COMMD3, HAPLN4, NAT9, LZTS2, TNRC6A, SLC9A8, TFDP2, ZSCAN29, WIZ, BIVM, GSTCD, RHEB, SPPL3, ZNF45, ZNF425, GK, GPC4, MBD6, ZNF546, DCLK2, TTC31, ARHGAP30, IHO1, USP44, NASP, PTPRM, ANK1, ANKRD46, RCHY1, PHAF1, HAVCR2, MAPKAPK5, DBP, ATG4D, AP3B1, ZNRF3, RAD51C, KLHL31, MIER1, IPO8, PIAS1, CIT, ZNF496, HEBP1, GCNT3, EMSY, TPCN1, TULP4, HEXA, CSTF3, SAAL1, ARL13B, BCL9, CC2D1A, WDR11, DKKL1, FAM167A, FAM53C, E4F1, TIMM21, AHR, PLCH1, MFSD1, PLEKHA6, PEX1, IGFBP7, SLC12A9, ZNF581, NMB, LYSMD4, TSSK3, CLTA, TYK2, KIF20B, SLC25A24, AMACR, INTS9, NR1H3, PIP4K2B, FHIP2B, LSM14B, KNL1, KIAA1958, WSB1, MGST1, ZNF704, GPR176, KATNB1, LCOR, FECH, MCTS1, CSRNP2, BLTP3A, ZNF346, ZFP64, FBXO10, ZNF565, GTF2I, MACC1, FTO, PTPRF, ATP6V0A1, VILL, GLCCI1, KLHL11, NFU1, SESN3, CEP57L1, BLTP2, ZSCAN20, DNAJC27, FGF9, RBM15, GTF2E2, ZNF277, ZNF318, MORC4, ZKSCAN8, PTPN4, DENND4C, SCYL1, IKBKG, ZC3H3, ATP23, NRBP2, OXSR1, HOXB13, SSC5D, DCTN4, ZNF24, MOSPD3, NEU3, ITPKB, TXNRD2, FEM1C, SLC75A1, PRKAR2B, ZNF608, GPATCH2L, INPP5E, TRPA1, PRDX2, FKBP5, LBH, HEXIM2, ABCB10, PLEKHA2, GDPD3, UBE2R2, CEP43, GTPBP6, TRIM33, HJURP, SANBR, CLCN4, PKN1, MTERF2, KBTBD3, SLC38A7, GNG2, IBA57, PIK3R1, RB1, CENPE, DPY19L1, TBC1D12, LCAT, ZNF558, CECR2, CAPRIN2, CIRBP, RAP1GAP, EPHB4, RNLS, SLC22A5, GAREM2, DIS3L, CYP2R1, TBC1D25, HOXA1, ZNF333, TLCD3A, UEVLD, R3HDM1, WDR70, VPS39, LYRM2, NUDT17, SLC25A35, SNX24, RNF103, SGSM3, STK24, UFSP2, ZFTRAF1, CETN3, SPRED1, LHPP, CLDN8, LMTK2, DENND1B, MXI1, VRK2, ZNF667, TENT5B, APCDD1, MMS19, SSH3, HOXB5, COMMD7, SYPL1, SRD5A3, FAM219A, GALK2, CCP110, RIMKLB, RANBP17, ACP2, HPS1, SDR39U1, CCDC138, TBC1D8, ARFIP1
